Gene lists read by software from the paper's tables and supplementary files (Rummagene). Names were converted to human gene symbols, whatever the organism studied; row order is not kept.

Genes (5): STAT3, RREB1, STAT2, SREBF1, STAT4
Column: ijms-21-06135-s001.doc-2-Name_1
Caption: Click here for additional data file

Paper: PMC7503416
